Paper: PMC12933914 (part 1 of 2)
Source: Rummagene, which extracts columns of genes from supplementary tables. Genes are given as human symbols even where the study used another organism, and not in the table's order.

Column: 13148_2026_2058_MOESM5_ESM.xls-LGG_Temozolomide-Table_S4_Differentially_expressed_genes_between_CR_CIMP_subtypes_LGG_Temozolomide
Genes (2278): SLC8A3, ANKRD45, GALNT4, SLC25A21, GPR17, NCR3, GRID2, SNX22, MUC12, GJB6, TMEM229A, CIDEB, GPX3, EFCAB12, RIPOR3, RIBC2, DHRS2, TAC4, JADE3, SP6, CHN1, IGSF10, POU3F1, APOB, FABP7, MYADM, PCDHGB3, FBLN7, HPDL, DMC1, OPHN1, CAPSL, CHST8, C5orf63, CLIC6, MFAP5, CLUL1, FRZB, PDE8B, EYA4, PHYHIP, CBLN3, TNFRSF12A, TSTD1, SYTL1, LRRC75B, ZEB1, AK7, PCDHGB4, CCN4, ARSJ, ACOX2, ZNF560, PCDHB1, TMEM220, CREG2, GDF15, FIMP1, NRXN3, DAO, ITPR1, ACOT11, PLS3, PKD1L1, CHRM5, SERPINI1, SLC25A45, HSPB7, NMB, CADPS2, APOA1, SLC22A31, NT5E, OR7A5, CDH19, SCN5A, SLC5A2, CFAP91, PLPPR3, DMRT2, EDAR, SIX2, TMEM106C, PABPC4L, MACROH2A2, NKAIN1, DOC2A, CFAP43, EGR4, CAPS, PIP5K1B, IGFBPL1, SCN9A, CLDN9, RPS12, PDZK1IP1, ZNF681, OSBPL11, NIPAL2, NDNF, SOHLH1, FCER2, LMX1B, SMAD9, NACA2, WNT7B, SPATA6, FREM3, MB21D2, HERC5, EMX1, TUFT1, CHL1, GLRA2, CHST6, NFE2, ZNF648, LRATD1, HES7, DRC7, B3GNT7, MEX3B, DSG2, SLC26A1, PLEKHG1, TMEM158, CNR1, MPPED1, PPP1R1C, ALCAM, FRRS1, SLC43A3, SOX8, NPY5R, UNC5D, C8orf48, SPEF2, KIAA2012, RASSF9, SKAP2, KIF26A, DNAH5, RORC, DBH, DLC1, GCK, PPP1R14B, CFAP157, KCNK9, HTRA3, BEND7, ADAMTSL4, ODAD1, DLX1, AEBP1, DUSP6, HPSE2, DNM1, NEUROD4, PON1, PLA2G5, KCNK5, CHI3L1, H4C16, LAMC1, SLC25A48, ANXA2, IQGAP1, SLITRK6, ALDH1L2, SLC9C2, TMEM213, DYDC2, RBFOX3, GNAT1, NPIPB9, CTF1, ATP6V1B1, EPHB6, EPHX2, RPL7A, FBXO39, PAH, KCNS1, BLM, WIF1, FAHD2B, TNK2, MBD6, NTSR1, CXCL10, TLL1, DNAAF3, TTC36, AKR1B15, HAPLN1, PRSS33, CDKL5, SMIM18, PAMR1, CFAP54, RGS14, ARMC9, NGEF, CD3E, HTR1D, MUC4, LGR6, PIP4K2C, CNGB1, CMKLR2, ADGRG5, FER1L5, TTC16, NAT16, TASOR2, PDE1B, TET1, QPCT, SOSTDC1, DSCAML1, KCNC4, CAMK2N1, DMRTA2, PACSIN1, MIPOL1, DSCAM, SYNDIG1L, HOXA9, MAN1C1, SYT1, ISL2, LIPC, VEGFA, ELOVL2, TEX15, SHFL, STEAP4, RGS8, GDF7, PCOLCE, CGNL1, CXCL12, SARDH, SDC3, COL1A1, CXCL9, MALRD1, SLC7A4, GARIN5A, DNAJC22, ZDHHC1, NHSL3, SLC6A9, A2ML1, GATA3, SLC25A1, CNKSR1, IRF4, PCDHGC4, FNDC9, PTK2B, WFIKKN2, DLGAP5, LIMS2, CRACDL, TWIST1, GDPD2, SUSD5, CNGA3, RDH5, MMP7, CHRNA9, ADAMTS19, GLT1D1, PLAAT5, PPL, WIPF3, NEUROD6, SIT1, SRRM3, LAMA1, RAB3D, PRTG, PAWR, DNAH6, GPR37, C16orf89, RPS29, CAP2, OCIAD2, PYROXD2, GPR143, RASAL1, ZMYND10, ANXA5, VWA5B1, PDIA4, FCRL6, FOXR1, LPAR1, KLRD1, TSFM, ARHGEF25, CCDC17, ENPP1, TTC23L, MRC2, COMTD1, SHD, ADAM33, EGR3, SMYD1, TMEM74, TMEM130, RHEBL1, SP100, ROR2, SERPINC1, LTBP1, PTGFRN, EFNB2, KCNB2, MDFIC, TRIM6, ZNF860, KCNJ4, MDH1B, GPC2, SPTB, MEOX2, GJC1, TRPM1, NXPH1, ENC1, KIF14, ABCC8, HOPX, QNG1, TFAP2C, CENPF, TRAF1, AZU1, RIPPLY2, JAKMIP1, RYR2, C10orf67, TFCP2L1, HOXB7, SLC2A4, NWD1, RBP1, FBXL13, AIM2, GJB2, VWA3A, LRRN4, P3H3, GYPE, FRAS1, NTN4, KLRC1, TMEM236, NOG, CNPY1, PDYN, RIMKLA, KCNN4, BDKRB2, B3GALT1, AQP1, SEMA6D, PLEKHA4, PRSS55, SLC35F4, RAB3IP, USP43, MFAP4, AKAP14, SPA17, RORB, OXGR1, GLCCI1, CFAP53, LHX3, SHISAL2B, PABPC1, DDC, MAK, IL7, MEST, REM1, CCDC158, ZNF385B, GALNT5, MAL2, THEM5, CALY, MYC, DIRAS3, CLDN1, LRRC17, ENPP5, MICALL2, OTX1, KLHL35, OTP, DYNLT3, TMEM38A, EIF3H, PAPPA, MBOAT1, KLRC4, PELI2, FBXO28, CATSPERE, SNTG2, PLD5, DPYD, ARX, COL12A1, CD101, GUCA1A, MT1M, SDR16C5, PCBP3, KCTD16, CA2, C11orf96, LRRIQ1, RAB3B, MEGF6, PKIB, EOLA1, RGS22, CA4, GPX8, CATSPERZ, ACMSD, CARD16, ZDBF2, AK5, ROR1, SLC30A3, LPO, SEC14L6, OLFML1, CCNA1, CLCNKA, CELSR1, VAX1, KIAA1614, TFPI, XK, TESPA1, PIH1D2, POGLUT3, RPL4, USP49, APCDD1L, TNFAIP6, PHYHIPL, DTHD1, ZMAT4, FOLR1, UPK3A, FCHSD1, RPLP0, PPP1R36, OS9, KCNV1, ODAD2, EIF3L, ELAPOR1, DIAPH3, GPR141, F2RL2, CDRT4, MYOZ3, FABP4, ITGBL1, CHAC1, NIPAL3, OAS3, RASEF, UBXN10, FAM78B, SLC7A11, TNR, NR1I2, AIFM3, VILL, ST8SIA5, CYP26C1, AHNAK2, ANGPTL1, FAP, C1QTNF1, HIPK4, ANGPTL6, RYR3, LRAT, GABRE, AP1S3, ATP2B1, PODN, TJP2, GABRA3, CAMK1G, ZNF695, JHY, SYTL5, NR1H4, NMUR2, CA7, CDK4, EMILIN1, DPY19L1, KLHL26, NLRP4, PCK1, CSMD3, SSTR5, VSX1, PABPC1L, ARAP3, FIBCD1, CKMT2, PTH2R, ITPKA, MTHFD2, DIO2, KIF16B, CCDC8, FAM50B, OXTR, SH2D5, DGKE, MC5R, ATCAY, ARL9, AVIL, CACNG5, RSPH9, ACP7, GALNT3, CFAP100, CLSPN, GSDMD, DRD1, PDE1C, VIP, COL4A1, SKIDA1, SLC13A5, PDLIM3, CARD19, P2RY1, PLIN5, IGLL5, SLC27A3, EFCAB10, SPINK5, KCNE4, HJURP, ZIC2, UNC79, LILRA4, JPH1, VSTM1, ACADL, SOHLH2, SORBS2, ZSCAN10, FAM86B1, MTTP, THBS4, HTATIP2, GALNT13, CFAP92, OLFM3, BDH1, PID1, CACNA1S, MT1E, SOWAHB, SYT7, RAMP3, MORN3, CST3, ADM, TMEM215, TLX1, TSPAN31, EBF1, BHLHE22, AMH, NXN, TENT5B, CLEC4G, LRIT2, SLC27A2, MMP23B, C11orf87, EPHA7, GRIA1, ERICH3, RARRES2, ANGPT1, XRCC2, SMC4, BID, SFRP4, RPL3, ECEL1, CALCRL, FAM81B, PDE7B, AURKC, TAS2R19, SLC17A8, DRD5, OSBPL1A, HCN3, ACCS, BTNL2, SLC25A20, H2AC25, LCNL1, SSH3, GJA1, RANBP17, IL1RAP, PDE6A, PHLDA1, GPR45, ZBBX, P2RY2, POSTN, SYNJ2, SLC14A2, HES4, C1QTNF12, CNMD, TSPAN2, MYO5C, ELF3, PAX8, CYP11A1, RGS4, BLK, CAMKV, SPATA18, GALR3, C6orf58, TC2N, RBM24, NGB, ZC4H2, CLCN2, GBP3, MCC, CSRP1, ID1, PDPN, BCAN, NEK5, CFAP52, VTCN1, SIX3, HOXB6, NTS, CRB2, TENM1, OTOGL, F3, GRAMD1C, SYNPR, HCN1, ENTPD3, STAT4, TXK, KCNJ6, DENND2A, GRM3, EFNA2, HGF, KLHL14, C6orf141, C1QTNF2, FAM167B, OPN3, XKR7, CFH, TBX1, SIMC1, ANKK1, PDLIM4, COL7A1, ATAT1, MARVELD1, ARHGEF19, ACKR4, PRSS16, PGF, CENPA, KLF17, PDE6B, DLGAP2, RPS25, FAM20C, COL16A1, MAGEB17, SULT4A1, SELENBP1, KCNJ11, IGSF9, COL19A1, GREM1, MYH11, SERINC5, XKRX, SLC7A10, CCL8, FLACC1, COL8A1, GLIS1, MAPK4, KIF5A, SHH, FAM110B, ATP1A2, CASP6, MT1H, HOXD10, LMNTD1, UPK2, ZBTB16, SCML4, CREB3L1, SLN, SPAG17, SEL1L3, DBX2, GALNTL5, CD244, PICK1, HMSD, SOX4, KIF4A, GSX2, GBP6, CD3G, SEMA4G, IL20RA, VDR, INHBE, ADAM11, LOXL4, OAS1, RASSF10, ANKRD65, NPAS4, AGTR1, BMP2, HDAC4, RSPO2, ABCG4, CFAP210, COL28A1, NKAIN4, GRAMD2A, AMOTL2, HORMAD2, HCAR1, SCN3A, EVA1C, OSMR, MEX3A, FSIP2, PRTN3, CCDC89, GLI1, COL6A1, B3GNT5, GZMK, LCTL, GPR12, TNMD, ROPN1L, PSTPIP1, VWA3B, KCNA2, ASB13, SPAG4, TAS1R1, FAM222A, TULP2, CAMKK1, CA3, OSBPL10, ITGA2, NME8, VEGFD, SAMD3, ENTREP2, TRIP4, TCF24, BMP5, ITGB4, DGCR6, STOX1, CERS1, AMIGO2, LRRTM3, CAV2, REC8, SNX10, SPRED3, OTOS, FAM241B, GATA5, ANKRD53, PTER, BARHL1, HSF2BP, RIMBP2, MOXD1, LSP1, HABP2, SERPING1, HFE, ADGRL2, CCDC120, KDELR3, GBX2, NSUN7, CIMAP3, RPS4X, MAML2, RIN1, ACTL6B, GABRA2, ECRG4, CFAP77, KATNAL2, PLBD1, OPLAH, BNC2, VWA7, TGM3, COL24A1, SACK1F, LAMA2, LYPD6, C8orf88, TEAD2, FZD1, THNSL2, SALL4, CENPE, INMT, PLK2, POLR2F, STEAP1B, WFDC2, MYL7, GRIA4, ANXA1, KL, UBASH3A, TMBIM1, PDE6C, NPTX1, NIPSNAP3B, KCNE5, CFAP300, CCER2, CPAMD8, IBSP, CYB561, CYSLTR1, MYH7, IL36R, KIF19, EFNA5, IL13RA2, LGALS3, RGS3, ANKRD30B, PRKCG, TXLNB, SCRT2, TACR2, C4orf50, ATF7IP2, SMIM3, USH1C, ZNF488, CDK6, KBTBD12, RINL, ASB2, PHF21B, KCNH5, KIRREL3, RSPH10B, TRIM59, KIF13A, SCNN1B, NKD1, ARC, PTCRA, STYK1, XAF1, TTYH3, CYP27C1, OR7D2, DUSP10, RIOX1, HS6ST3, MYOZ2, ITGB8, CDCA7L, ALDH1L1, KIF26B, EEPD1, FAM110C, FMO1, PLAC8L1, GADD45A, SLC47A2, RGS11, UBXN1, CAMK2B, TTC34, CPNE6, SLC16A12, C1orf87, NDST3, KLK5, RPL13, BANK1, CLEC4F, P2RX1, TRMT5, SLC47A1, CFAP251, KLHDC8A, CCNJL, TLCD1, SLC25A24, MROH7, MT1A, SELENOV, MARVELD3, MBNL3, PRLHR, TSPAN18, EFCC1, TCF12, DRC11, TNFRSF10C, FBLN1, SPEF1, DCX, PRPH2, TMEM185B, TNFRSF8, RELL2, SLC7A3, EVC2, LRRC71, PLA2R1, STPG1, GASK1A, CHI3L2, G0S2, HOXA4, DAPL1, TGFB2, P3H2, RLBP1, CYP39A1, PTPN22, RCAN3, CCDC110, ZNF492, GAS2L3, SIX4, HGD, MX1, GMPR, CFAP45, INTU, FXYD1, KIF24, CARMIL3, SOX3, FNDC7, LATS2, SYN2, KCNH3, GNG13, RFX8, SP8, GLB1L3, PRICKLE3, XKR8, TTC12, GRIK2, TERT, CFI, NEFM, FEZF1, SKOR2, SSTR2, CFAP46, EPHA2, UST, FREM2, HOXA7, CCDC81, NWD2, FAM178B, PABPC5, CACNG3, MYT1, BDNF, TEX26, LPL, HSPB1, ABCC3, ACSM5, HOXB4, NAT2, PDGFA, SLC60A1, GNG12, PLEKHG4B, TIGD4, GOLGA8N, HOXC9, ADORA1, SLC6A17, SMCO2, SAMD9, OLIG1, HSPB9, C1orf94, KIF25, EFHC2, KLF8, HOOK1, VEPH1, CHAF1B, F2RL1, ACSS3, TNC, FBLN5, FAS, ETS1, GRM7, NRG4, PLA2G2A, ANKDD1B, AGMO, IGFBP2, TPBG, SLC12A1, CABCOCO1, RGS6, ABTB3, UBQLNL, MYLK, NUAK2, KLHL29, XKR9, MACC1, TKTL1, GSTM5, CPNE4, SLC6A7, SLC35D3, AGBL2, GABRA5, PLEKHG4, GRIA2, CD5L, BCAT1, NTNG1, SAMD9L, EYS, LDLRAD2, DBNDD1, BACE2, ANO9, LAMP5, SPATA6L, SV2B, SLC4A3, TMCO4, C14orf39, SLC5A5, SFRP5, NUP62CL, LRRC2, PTPN3, PCDHGB5, CBLN1, DNAI3, RPS6, PIPOX, DEDD2, ARHGAP31, ZNF217, ZDHHC22, P2RY6, CBLN2, MRC1, DEFB124, ESPNL, RSPH4A, AKR1C1, CALML6, MAP3K21, IVL, CAMSAP3, APOBEC3F, AOX1, POPDC3, SMYD2, PLEKHG6, SLC1A7, ADAMTS20, FOXD2, SPSB4, LGI1, NKX3-2, MYO1E, SULF2, CXXC4, TCF23, ALDH1A1, MTSS1, DLL3, GYG2, RIPK2, CSDC2, RGS9, EMILIN3, RASGRF2, PSRC1, JPT1, SCG3, SAA1, SVOPL, HOXA3, NEUROD2, HPCA, GPR157, GPR3, TMIE, SIX6, CENPV, LPIN3, GFRA3, PLAGL1, SEZ6L, PTPN14, CXCL11, ABCD2, PLN, STIL, CHRNA2, TMEFF2, DDN, LRFN2, PPIL6, PLSCR1, SIAH3, RAP2A, TNFSF14, LHX6, DNAJB13, CPXM2, SLC10A4, CD247, C2orf66, HAND2, HPGD, GLP1R, SRPX2, IGFN1, TCAF2, MOCOS, IRS4, PCSK9, AQP8, FEV, PEBP4, C1QL3, PIWIL4, H3C6, ADAM12, KCTD8, MRAP2, PTGIS, RCVRN, KLKB1, PTF1A, LGI4, MYBPH, VEGFC, SPPL2C, CELSR3, RUBCNL, CSNK1A1L, FAM114A1, GRIK1, GPC3, ARSF, SH2D4A, CYP21A2, HOXB2, PDGFD, WDR93, NPY2R, TNFRSF11B, KHDC3L, MYO15A, RSPH1, CLDN10, ADAMTS18, RBFOX1, PAX2, SCTR, EPC1, ZCCHC12, S1PR3, CES4A, HMX1, FHDC1, CDC42BPG, GRPR, ZNF518B, RASGEF1A, NR2E1, KCNIP4, DNAH9, CALB2, P2RX6, FGF17, CLEC18B, CTTNBP2, SLC2A10, LYPD8, HSF4, SLC25A43, CXCL3, IKZF3, COL3A1, FAM53A, ART3, KNCN, WDR38, ARHGEF28, CFAP144, RNF212, SLC27A6, HTR3B, TFRC, TENT5A, ROBO2, PRSS12, CD207, PTGFR, ST8SIA2, TBC1D8B, PDCD1LG2, IL17RC, FNDC11, NAALAD2, TP63, FHAD1, PLAG1, TTC22, GABRG3, SRD5A2, DRC12, SCRT1, FKBP9, TMEM176A, RAB36, VSIG1, TSPYL5, RPS10-NUDT3, CCDC146, MPO, FAM221A, CMKLR1, PLP2, OPTC, CLIC1, SLC26A4, ADORA2B, RND2, APOBEC3D, CYP27A1, BCO2, ASIC1, EVPL, TRPC5, ADAM29, MT3, FOLR2, CYP4F3, METTL24, MAP7D2, FAM110A, DRC9, PCDH11X, BMAL1, CPB1, ADRB1, DNAI4, ASB4, GPR63, LRRC55, ERBB2, RAB42, ANKRD35, CHRNA1, SYT5, VASN, GPR83, MN1, ACTR3C, RTN4RL1, DRC1, DDIT4L, GGACT, SERTM1, SSC5D, ABCA13, ULBP3, SLC34A2, MYOG, SLC17A7, CFAP221, COMP, LAMB4, VSNL1, PRRG3, RGR, CYP2D6, KCNH6, ANTXR2, COL8A2, EPHB1, NNAT, PCSK5, SHROOM3, FLRT1, FXYD2, GOLGA6L4, HSD17B6, RPS13, RPL7, SEC24D, RIPOR2, CD58, PYGM, PTN, FAM163A, GPC5, TRAF5, TPRG1, MDFI, GPR171, STEAP3, TFF3, STARD10, GFRA1, TIFA, AHSG, WNT10A, TRIM67, PMP22, ZNF385D, ISLR2, MTUS2, ABHD12B, DUSP4, TMEM176B, G6PC2, KLRK1, RAB25, TMT1B, LUZP2, VPREB3, DUSP2, DHX58, LLGL2, VWA1, RNF175, IFT56, TRPM8, TEKT1, CHODL, TMEM169, WNT16, ANKEF1, SHF, SLFN13, BMP4, DTX3, SOCS2, WDR72, IL21R, CPPED1, RIBC1, PDSS1, GALNT14, SLC6A15, IGSF3, ARK2C, SACK1D, RGS20, LRRC43, SLC6A16, HEY2, C8orf89, SCX, DERL3, SLFN12L, CD302, GPR22, WDR86, NME5, EIF4E1B, FAM181A, SPRY1, ST6GALNAC2, ASB5, CACNA1H, PNMA5, ETV4, ASIC4, HENMT1, PNPLA4, RBP3, SMPD3, CCNP, CGAS, HOXA1, BTBD19, ZNF99, PADI1, FAR2, MT1X, KLK7, AKAP5, ITGB7, FZD6, DNAAF1, UNC5C, COL5A2, TENM3, NEU4, CYP8B1, C2CD4A, SAMD11, ZC3HAV1L, DUSP9, LRRC34, ZAP70, CNTNAP3B, H1-4, EFEMP2, HDHD3, SOCS1, CIDEA, RIPK4, TLCD3B, OLFML2A, GJD4, MET, KCNIP3, ADAMTS15, HSD11B1, MMP9, ITGA3, PCDHGA5, CHAD, CDH4, SPATA3, C6orf118, METTL1, VAX2, MAP1LC3C, AMZ1, GNB3, BEST3, CYP27B1, PTPN5, GDNF, PHETA2, PLAT, SOX6, TH, ANO7, OLIG2, INSM2, DNASE1L2, ELANE, LHX1, CCNO, DAW1, CASP8, SPHKAP, PDGFRL, ULBP1, HHIP, CACNG1, SCNN1G, CBLN4, MNX1, MINDY4, COCH, CITED4, PTPRQ, MAP1LC3A, PPARG, ASF1B, NRIP3, ERP27, COL5A3, BFSP1, TEAD4, TSPAN19, HEATR4, CRYGA, SH2D1A, MYB, MUSK, FOXJ1, NCDN, IQCH, LRGUK, BTBD17, KLRC3, CLNK, POU6F2, PCP4, CRTAC1, EMP3, AQP4, SPRY4, RAC3, RPS3, EOMES, GLRA1, NRTN, TOX, FAM133A, COL1A2, HPD, ADAM19, PRPS2, NPNT, KLHL4, BEST4, CCDC198, LOXL1, GPR37L1, LRRC46, FGFBP3, IPMK, RAB34, LRRC9, TGM5, KIF21B, EGFR, HPN, GNG3, PIRT, TAC3, OR4N2, TRHDE, SIGLEC12, CLEC4E, CHD7, GASK1B, ATG9B, LCK, KIF18A, CYB5R2, EPHX4, TCEAL6, SYT6, PTGER2, SLAMF1, DPP4, TMTC2, FSIP1, FHIP1A, APOBEC3G, SYNPO2L, CRYM, YY2, MAEL, CALB1, LRATD2, IGFBP3, CCDC185, RICTOR, PAK1, NEUROG3, LANCL3, HS3ST3B1, MAOB, EN2, CDC20, IL9, CDC6, NKX6-1, RASSF4, DNAH11, RPL23, SLC12A5, CUL7, CCDC122, RBP4, SPRY2, C3orf80, CYP4B1, KIF23, ALK, NPPC, BCL11A, EMILIN2, FKBP10, PPP1R17, ANO3, PDGFRA, RPL18A, NXPH2, FREM1, SHOX2, PAX1, FGFRL1, ST6GALNAC5, CCL28, TMEM252, TACR1, ITPRID1, SARNP, SCAND3, PINLYP, GSAP, TNFRSF19, COL21A1, MUC3A, BCL7A, DRAXIN, OPALIN, PLCH1, SLC1A1, ALB, ULK4, IGF2BP2, HPS1, SPON2, HOXA5, PPCS, GPSM1, TMEM144, KIF12, SPAG1, CFAP90, RPL39L, MYBPHL, RPP25, ANGPT4, EDNRA, DNAI2, TMEM266, GDA, RPS3A, MMRN1, RNF207, DNAI7, FERMT1, FKBP5, CRYAB, SWAP70, PALM2AKAP2, MMP11, ANKUB1, TMEM154, EVC, SHROOM1, SPINK13, SGF29, FZD2, ZDHHC23, LFNG, GAS1, SEC61G, FUCA2, TPBGL, CHRNA4, ABCA12, CABP4, DCTD, MKRN3, SP5, CCDC30, ACVR2B, ANKRD1, ACAA2, ITGA2B, TOM1L1, FSTL1, CFAP57, PMEL, EID3, LGALS8, MICAL2, CRABP1, MYCL, DEPDC1, C1QTNF8, CFAP107, KLF1, HSPB3, GPRASP1, FGL1, CA5B, SLIT1, WEE1, GCNT4, ENTPD2, RBM46, CBLB, CFAP96, RHOJ, DPYSL4, CAMK2A, TRPV3, GXYLT2, SERTAD4, SMCP, RPL30, SERPINA5, ALPK2, TCERG1L, LDHA, PLPPR4, CCND1, MCOLN2, GLI3, CLEC18A, TMSB15A, F11R, TAF7L, IRX5, LYPD6B, PCDH15, RNF43, CXCR6, HP, CCDC169, MYCBPAP, CYP4F11, LUM, RCOR2, CIMIP2C, OTOF, MELK, LILRB5, VIPR2, ADIG, STAC2, RASL10A, TOX3, CES1, RERG, ALDH1A3, EMID1, PPIF, OR2W3, DMRTA1, C6, CTXN3, CD3D, AFAP1L1, SLC16A11, RPRM, TAS2R31, AQP9, TMEM121, KIF9, DLK1, PCLO, GPR156, C10orf105, RET, SLC39A12, ELFN2, SOWAHA, STAC, LZTS1, LHFPL3, NSUN6, WNT10B, PPP4R4, HOXB3, RELN, RPS15A, PRR29, ACTL10, LRRC74B, NHLH2, CD300LG, SNTA1, HDC, MDGA2, TAFA3, MKX, WNT11, EFHB, DISP3, CARTPT, RGN, GPR55, CACNG4, MEGF10, ENO4, SCT, HYDIN, PENK, OGDHL, MCHR2, DOK4, SELL, RPL6, IFITM10, CRH, PPEF1, RPS23, HNF4G, RTP5, SMIM10, EPHA8, RHOD, EPHX3, CCDC152, FABP5, LRRC75A, DNASE1L3, GLP2R, TRIM58, TIMP1, ISM2, MYOD1, ARHGAP40, SEMA3A, TVP23C, COL9A3, MMP24, NEUROD1, CFAP65, TMEM52, H2BC26, TMEM150C, OR14I1, CSKMT, ACACB, RPRML, DNAH8, MYZAP, ARSL, KCNK3, ASGR1, PRMT8, CHRNA5, KCNK1, ADM2, NELL2, SIX1, TRPV5, ATOH8, CNN2, SEMA3E, EXO1, PCDH8, KCNQ4, TPPP3, ARHGEF5, TRIP6, CPXM1, ABLIM2, CD8A, XG, WFDC3, ADCY1, BEX5, WNT6, RDM1, ARHGAP20, RNF128, PTPRR, GUCY2D, ZIC5, EZHIP, DLL1, CTHRC1, E2F8, CPQ, PRODH, NEK2, HES6, KHNYN, C1QL1, KCNS2, UMODL1, FAM180B, C3orf52, FOXO6, TRIM36, DNAJA4, FRMPD4, TRIM22, ADAMTS16, BMAL2, PCDHGA10, TDO2, CYP3A4, RPS24, EPCIP, FXYD6, SPMIP6, TRAPPC5, CRYBA4, H2BC11, CD209, PPIC, SFRP2, PRSS35, KCNJ16, MYO16, PCDHB11, ATP1B1, SSTR1, GOLT1A, APLNR, RGS16, NRGN, CAMKMT, NPAS2, CFAP20DC, C8orf34, DRC2, ZNF804A, LMO7, CNTN3, GRHL3, PSD4, RAB3IL1, CYP2C8, CXCR3, PPP1R1B, LRRC61, SSC4D, SLIT2, HSPB6, IZUMO1, SLC13A3, KCNJ3, ZMYND12, KLHL1, COX7A1, PYHIN1, CFAP47, CHST9, PSORS1C1, P2RX7, CFAP61, CD5, TMEM71, STC2, CD109, HS3ST3A1, CD96, PCDHGA4, GSG1, CD24, FMOD, AARD, VOPP1, LMX1A, TSHZ2, DCLK3, E2F7, DYNLT5, FAM151A, KCNA3, TMPRSS7, GAS2L2, CD36, CACNG2, VAV3, CDCA8, SEC31B, PRR33, LANCL2, FBXO17, SHISAL2A, MCOLN3, LTF, PARP12, LBX2, CDH6, MYH6, HOXC4, SLC35G2, SLC6A11, EN1, NPPA, ECM2, NECAB1, CAVIN1, KLF5, FXYD3, PKP2, CARMIL1, KCNK7, TAGLN2, DNAH12, FGF10, SPMIP4, ZC2HC1C, NMNAT3, HOXA10, KIAA0319, DUOX2, TRPM3, MAB21L1, SMOC1, SP9, SCN4A, GABRA4, BHLHE40, POU5F1, LARGE2, CXCL14, SPAG6, C1RL, EIF4B, RGMB, PARD3, PTX3, ERCC6L, SBSPON, NEK10, KCND2, SYNC, TNFRSF14, HRH2, COL13A1, IGFALS, EPHA5, MPL, ATAD3C, ETV7, PAX7, SHISA7, GRB14, MEIS1, KCNG3, COL2A1, RNF135, ANGPTL2, NR0B1, ALPK3, SLCO5A1, PKD2L2, RBPMS, TTC29, SYNPO, RHBDL3, HOXD9, STEAP1, ABCC12, CIMAP1C, MATCAP2, LHX5, CYP2A6, IGF2, PNMT, COL20A1, VSIG8, MMP14, LAMP3, SST, CPNE8, MECOM, MEGF11, DMTN, NDST4, DOK7, GUCY2C, FSCN2, COL6A2, ALDH3A1, ZNF831, GOLGA8R, PCDHB7, KCNIP2, TMEM200A, GDF10, CBR1, DQX1, LRIG1, DESI2, AQP5, NPIPB6, TUBA1C, KLRC4-KLRK1, ADAMTS3, NKX2-5, AGBL4, NTNG2, LIN7A, ITK, CEP112, GRIN2B, NID2, CDS1, NPIPB7, MYBPC1, ZNF385C, CMYA5, DCDC2, LOX, PROM1, EPHA3, EYA2, SNTG1, CNTN5, NCEH1, PTPN20, SSX2IP, TMEM100, PADI2, NNMT, ASPM, MARCKS, CDH8, ARL4C, ANKRD34B, EEF1G, TBC1D10A, TENM2, RAD54B, FADS6, DDIT3, FUT3, COLEC11, CD2, VWC2L, PCDHGA9, PCDHGA3, GDAP1L1, MAP3K20, DUSP26, DLX6, MGARP, KCTD14, APOL4, CTRC, NCMAP, CDH12, CIMIP5, KMO, CD163L1, FLNC, MATN4, TBX4, DGKK, PROC, TCEA3, DNALI1, POPDC1, RS1, MMP16, IGF2BP3, SH2D7, LYVE1, PIR, TMEM221, TRIM29, VWDE, SLC22A15, NPTX2, C1orf115, RIOX2, SAMD15, PRRX2, SLC16A4, RDH12, CDHR1, PPM1J, FCHSD2, EPHA6, SMKR1, S100A13, INHBB, MCUB, VRK2, EYA1, KLRC2, GPR39, CDKL2, SDC4, CRISPLD1, KCNMB3, LOXHD1, LHFPL5, FGFR3, CFAP161, GSE1, NR2F2, TEAD3, EFS, CDH15, ALX3, CCDC40, IL34, AK4, ADGRG2, COL5A1, ZNF474, CCK, EIF3E, PPP1R3G, MAP3K19, TMPRSS3, IQUB, KIAA0040, COL25A1, ARSD, SPATA17, C7orf57, CCDC190, ECHDC2, IMPDH2, MACROD1, ITGA7, BPIFB2, IGFBP5, PRKG2, MSN, XIRP2, ABCA5, OAS2, CLMP, RFPL4B, NOS2, PODNL1, CDKN2C, CHRM3, AKR1C3, GNRH2, CHD5, SERPINH1
